Paper: PMC9530660
Source: Rummagene, which extracts columns of genes from supplementary tables. Genes are given as human symbols even where the study used another organism, and not in the table's order.

Column: fendo-13-942447.nxml--Gene
Caption: exome sequencing in the clinical context of ART preconception screening identified 90.7% of the 4**3**  Whole-exome sequencing detection of identical carrying genes in 43 sperm donorsGJB2SLC25A13KDM5BNME8DUOX2CYP4V2COQ8AROM1DNAH1SERPINB7
Genes (10): SLC25A13, DUOX2, NME8, KDM5B, DNAH1, GJB2, ROM1, SERPINB7, CYP4V2, COQ8A

Column: DataSheet_1.doc-1-Genes
Caption: (21.2% AD, 61.4% AR, 16.8% AR/AD, 0.5% DR) in the 43 sperm donors ( **Tables S1**)  Click here for additional data file
Genes (94): GNE, CFHR1, SLC22A12, FOXC2, SPINK5, RSPH9, CNTNAP1, UROC1, ADGRV1, TMC1, RNF168, PRPF8, PNPT1, HFE, KIZ, CYP24A1, NME8, HARS2, ITGB6, ITGA6, ACOX2, ROGDI, CCNO, RAD50, SPTA1, SLC24A4, CLPB, ALPK3, RBM28, BBS2, COL17A1, MMP1, PUS3, USP45, SLC10A2, MCCC2, SLCO1B1, ILDR1, BCHE, GRHPR, SLC34A2, DNAH1, SLC25A13, RIPPLY2, AGXT, REN, BBS12, HYDIN, DUOX2, GORAB, SFRP4, CUBN, ROM1, GJB2, NEK1, WDR72, MPL, SLC26A1, PNPLA1, NR0B2, PJVK, NT5E, VWA3B, DNAI2, CYP7B1, LSS, USH2A, TBCD, SOHLH1, FLG, GALC, CYP4V2, KIFBP, PNPO, CWC27, SLC35A3, AIPL1, KDM5B, PROKR2, NEFH, CFTR, COQ8A, SLC26A4, SERPINB7, GNAT1, ODAD1, ATP2A1, ABCC2, CFAP43, CACNA2D4, FASTKD2, DNAH9, FMO3, SERAC1
